Source: Rummagene, which extracts columns of genes from supplementary tables. Genes are given as human symbols even where the study used another organism, and not in the table's order.

Genes (32): TSG101, CHMP4B, AP3B1, VAMP7, VPS28, OSBPL10, CHMP5, AP3S2, RAB7A, AP3M1, IGF2R, CHMP1A, RICTOR, RAB29, OCRL, PTPN23, OSBP, CHMP2B, STAMBP, SPAST, AP3D1, LAMTOR1, PI4K2A, IST1, RPTOR, AP3S1, STAMBPL1, STAM, CHMP6, MVB12A, OSBPL9, OSBPL11
Column: 41586_2022_5164_MOESM1_ESM.docx-0-Protein
Caption: mass spectrometry identified three top hits likely within the same phosphoinositide signalling pathway (Fig. **1**)  This file contains Supplementary Results and Discussion, Supplementary Tables 1–6 and descriptions for Supplementary Videos 1–5

Paper: PMC9450835
